Gene lists read by software from the paper's tables and supplementary files (Rummagene). Names were converted to human gene symbols, whatever the organism studied; row order is not kept.

Genes (31): ADGRL2 ATRN BCAM CDH6 CELSR2 CEMIP2 CSPG4 DSG2 FAT1 IGF2R IGSF3 ITGA2 ITGA4 ITGB1 LRP1 LRP6 MCAM NEO1 NOTCH2 PLXNA1 PLXNA3 PLXNC1 PODXL PTK7 PTPRD PTPRF PTPRJ PTPRK PVR SLC12A2 SLC1A5
Column: 41467_2022_31205_MOESM4_ESM.xlsx-Fig_4E-Unnamed_2

Paper: PMC9232514
